Paper: PMC4714680
Source: Rummagene, which extracts columns of genes from supplementary tables. Genes are given as human symbols even where the study used another organism, and not in the table's order.

Column: CAS-106-00000000001568-s003.docx-0-Gene_symbol
Caption: Fig. S3. Gene ontology data for the 6/223 transcripts with possible oncological relevance  Click here for additional data file
Genes (7): CCND1 CDKN2A CRCT1 CRNN DLG2 SFRP1 SYCP2
